Source: Rummagene, which extracts columns of genes from supplementary tables. Genes are given as human symbols even where the study used another organism, and not in the table's order.

Genes (6): BAX, CASP8, IFNB1, LY96, NT5E, PIK3CA
Column: fphar-14-1122011.nxml--Targets
Caption: binding energies between Sorafenib and the target proteins were all less than −5.59 kcal/Mol (**Table 2**)  Basic information on the molecular docking between sorafenib and the target proteinSorafenibPIK3CANT5ECASP8IFNB1BAX

Genes (5): BAX, CASP8, IFNB1, NT5E, PIK3CA
Column: fphar-14-1122011.nxml--Element

Paper: PMC10045985
